Gene lists read by software from the paper's tables and supplementary files (Rummagene). Names were converted to human gene symbols, whatever the organism studied; row order is not kept.

Genes (18): FAU, PSMD1, RPS13, RPS15, RPS16, RPS17, RPS18, RPS19, RPS20, RPS21, RPS23, RPS24, RPS25, RPS26, RPS27, RPS28, RPS29, RPS5
Column: 11356_2024_Article_34194.nxml-Table_1-Sampling_points

Paper: PMC11296968
